Paper: PMC4334691
Source: Rummagene, which extracts columns of genes from supplementary tables. Genes are given as human symbols even where the study used another organism, and not in the table's order.

Column: v1.xml-Table_3-Unnamed_1
Genes (12): PNMA3 FHL2 DBI RBM38 ANGPTL2 CES2 RNF216 RCAN1 CALM3 DHRS9 PTPN4 PDE8B

Column: v1.xml-Table_6-Unnamed_0
Genes (6): CACNB2 KCNN2 CACNA1C KCNJ4 KCNJ5 KCNJ2
